Paper: PMC13605825
Gene lists read by software from the paper's tables and supplementary files (Rummagene). Names were converted to human gene symbols, whatever the organism studied; row order is not kept.

Column: v1.xml-Table_2-Protein
Genes (6): MFAP5 CDK1 AURKA TOP2A DPP6 LDHA
